Paper: PMC13633528
Source: Rummagene, which extracts columns of genes from supplementary tables. Genes are given as human symbols even where the study used another organism, and not in the table's order.

Column: jamanetwopen-e2637199-s002.xlsx-eTable_5-Assay
Genes (76): ADA ARTN AXIN1 CCL11 CCL13 CCL19 CCL2 CCL20 CCL23 CCL25 CCL28 CCL3 CCL4 CCL7 CCL8 CD244 CD274 CD40 CD5 CD6 CD8A CDCP1 CSF1 CST5 CX3CL1 CXCL1 CXCL10 CXCL11 CXCL5 CXCL6 CXCL8 CXCL9 DNER FGF19 GDNF HGF IFNG IL10 IL10RB IL12B IL13 IL17A IL17C IL18 IL2 IL20RA IL2RB IL33 IL4 IL5 IL6 IL7 KITLG LIF LIFR LTA MMP10 NGF NRTN NTF3 OSM S100A12 SIRT2 SLAMF1 STAMBP SULT1A1 TGFA TNF TNFRSF11B TNFRSF9 TNFSF10 TNFSF11 TNFSF12 TNFSF14 TSLP VEGFA
